Paper: PMC7727220
Gene lists read by software from the paper's tables and supplementary files (Rummagene). Names were converted to human gene symbols, whatever the organism studied; row order is not kept.

Column: 12886_2020_1711_MOESM1_ESM.xlsx-RawData-Gene_Symbol
Caption: DNA extracted from the peripheral blood was subjected to TES (Additional file **1**)  Additional file 1: Table S1. 381 known genes associated with IRD
Genes (347): ABCA4 ABCB6 ABCC6 ABHD12 ACBD5 ACO2 ADAM9 ADAMTS18 ADAMTSL4 ADGRA3 ADGRV1 ADIPOR1 AGBL5 AHI1 AIPL1 ALDH1A3 ALMS1 AMACR ANO5 AP3B1 APOE ARL13B ARL3 ARMC9 ARMS2 ASPHD2 ASRGL1 ATF6 ATOH7 ATXN7 BBS1 BBS12 BBS2 BBS4 BBS5 BBS7 BBS9 BEST1 BIVM-ERCC5 BMP4 C10orf105 C11orf24 C1QTNF5 C2 C3 C5AR2 C9 CA4 CACNA1F CACNA2D4 CAPN5 CC2D2A CCDC28B CDH23 CDH3 CDHR1 CEP164 CEP250 CEP290 CEP78 CERKL CFAP410 CFB CFH CFHR1 CFHR3 CFI CHM CHMP4B CIB2 CLDN19 CLN3 CLN5 CLN6 CNGA1 CNGB1 CNGB3 CNOT9 COL11A1 COL11A2 COL18A1 COL2A1 COL4A1 COL9A1 COL9A2 CPLANE1 CRB1 CSPP1 CST3 CTC1 CTNNA1 CTSD CTSF CWC27 CX3CR1 CYP4V2 DHCR7 DHDDS DHX38 DMD DPP3 DRAM2 DTHD1 DTNBP1 EFEMP1 ELOVL4 ERCC2 ERCC3 ERCC4 ERCC5 ERCC6 ERCC8 ERP44 EXOSC2 EYA1 EYS FAM161A FBLN5 FBN2 FLVCR1 FSCN2 FXN GDF3 GMPPB GNAT2 GNB3 GNPTG GPR143 GPR179 GRK1 GRM6 GRN GUCA1B GUCY2D GUSB HARS1 HEXA HEXB HFE HGSNAT HK1 HMCN1 HMX1 HPS1 HPS3 HPS4 HPS5 HTRA1 IDH3B IDUA IFT140 IFT172 IFT27 IFT38 IMPDH1 IMPG1 IMPG2 INPP5E INVS IQCB1 ITGB3 KCNJ13 KCNV2 KIAA1549 KIF11 KIF7 KIZ KLC2 KLHL7 KRTCAP3 LAMA1 LCA5 LRIT3 LRMDA LRP5 LRPAP1 LRRC30 LYST MAK MANBA MAPKAPK3 MC1R MCOLN1 MFRP MFSD8 MITF MKS1 MLPH MPDZ MTHFR MTTP MVK MYEF2 MYO5A MYO7A NEK2 NPHP1 NPHP3 NPHP4 NR2E1 NR2E3 OAT OCA2 OFD1 OPA3 OPN1LW OPN1SW OR2W3 OTX2 P3H2 PANK2 PAX2 PAX6 PCDH15 PCYT1A PDCD2 PDE6A PDE6B PDE6C PDE6G PDE6H PDZD7 PEX1 PEX10 PEX14 PEX16 PEX19 PEX2 PEX26 PEX3 PEX5 PEX5L PEX6 PEX7 PGBD3 PGK1 PHYH PITPNM3 PLA2G5 PLEKHA1 PLK4 PNPLA6 POC1B POMGNT1 PPT1 PRCD PROM1 PRPF31 PRPF4 PRPH2 PRSS56 RAB27A RAB28 RABGGTB RAX RAX2 RB1 RBP3 RCBTB1 RD3 RDH11 RDH12 RGR RGS9 RGS9BP RHO RIMS1 RLBP1 ROM1 RP1 RP1L1 RP9 RPE65 RPGR RPGRIP1 RPGRIP1L RS1 SAG SALL2 SCO2 SDCCAG8 SEC23A SELENOO SEMA4A SGCD SHH SLC24A1 SLC24A5 SLC25A15 SLC25A4 SLC2A1 SLC33A1 SLC38A8 SLC39A5 SLC45A2 SLC7A14 SLC9A6 SLC9B1 SNRNP200 SOD1 SPATA7 SPP2 STRA6 TBK1 TCTN3 TEAD1 TENM3 TIMP3 TINF2 TJP2 TLR3 TLR4 TMEM126A TMEM216 TMEM231 TMEM237 TMEM67 TMEM98 TOPORS TPP1 TRNT1 TRPM1 TSPAN12 TTC21B TTC8 TTLL5 TTPA TUB TUBA8 TUBB3 TUBGCP4 TUBGCP6 TULP1 USH1C USH2A VCAN VHL VPS13B VSX2 WDPCP WDR19 WHRN YAP1 ZDHHC24 ZNF408 ZNF423 ZNF644

Column: 12886_2020_1711_MOESM1_ESM.xlsx-SelectedGene-Gene_Symbol
Caption: DNA extracted from the peripheral blood was subjected to TES (Additional file **1**)  Additional file 1: Table S1. 381 known genes associated with IRD
Genes (25): ABCA4 ABCB6 ABCC6 CEP250 CNGB3 COL18A1 DTNBP1 EXOSC2 EYS GRM6 HMCN1 KIAA1549 KIF7 PDZD7 PEX1 PEX5 PEX6 PROM1 RP1L1 SEMA4A SLC25A15 TPP1 USH2A VCAN VPS13B

Column: 12886_2020_1711_MOESM2_ESM.xlsx-Sheet1-CAPN5
Caption: Next, 381 known genes associated with IRDs, including USH (Additional file **2**)  Additional file 2: Table S2. The TES data of the proband
Genes (46): ADAM9 ALDH1A3 CC2D2A CCDC28B CDH23 CDH3 CDHR1 CFHR1 CLN8 ERCC8 EXOSC2 EYA1 EYS FAM161A FBLN5 GNAT1 GUCA1A LRIT3 LRP5 LRPAP1 LYST LZTFL1 MAK MITF MYO7A PEX16 PEX19 PEX2 PEX26 PEX3 PEX5 PLEKHA1 PRPF3 SEMA4A SGCD SHH SHOX SIX5 SIX6 SNRNP200 TEAD1 YAP1 ZNF408 ZNF423 ZNF513 ZNF644
